Gene lists read by software from the paper's tables and supplementary files (Rummagene). Names were converted to human gene symbols, whatever the organism studied; row order is not kept.

Genes (2451): A2M, AAK1, AASS, ABCA6, ABCA9, ABCB4, ABCC9, ABI2, ABI3BP, ABL1, ABL2, ABLIM3, ABTB1, ACACB, ACKR1, ACKR3, ACOX2, ACSS3, ACTA2, ACTB, ACTG2, ACTN1, ACTR1A, ACVR1, ACVRL1, ADAM19, ADAM23, ADAM33, ADAMTS1, ADAMTS10, ADAMTS2, ADAMTS3, ADAMTS5, ADAMTS6, ADAMTS8, ADAMTS9, ADAMTSL1, ADAMTSL2, ADAMTSL3, ADAMTSL4, ADARB1, ADCY2, ADCY4, ADCY5, ADCY9, ADCYAP1, ADCYAP1R1, ADD1, ADD2, ADGRB2, ADGRB3, ADGRD1, ADGRF5, ADGRL2, ADGRL3, ADH1B, ADH5, ADHFE1, ADPRH, ADRB2, AEBP1, AFAP1, AFAP1L1, AFAP1L2, AFF1, AFF3, AFF4, AGO4, AGPAT4, AGTR1, AHDC1, AHNAK, AIF1L, AK5, AKAP11, AKAP12, AKAP13, AKAP6, AKT3, AKTIP, ALDH1B1, ALKBH5, ALPK2, ALPK3, AMIGO1, AMPH, ANGPT1, ANK2, ANKDD1A, ANKRD12, ANKRD29, ANKRD35, ANKRD40, ANKRD50, ANKRD6, ANKS1A, ANO6, ANOS1, ANTXR1, ANTXR2, ANXA5, ANXA6, AOC3, AOPEP, AOX1, AP1M1, AP1S2, APBB1, APBB2, APCDD1, APCDD1L, APH1B, APLNR, APOD, APOLD1, APP, APPBP2, AQP1, AR, ARAP3, ARB2A, ARHGAP1, ARHGAP10, ARHGAP20, ARHGAP22, ARHGAP24, ARHGAP28, ARHGAP29, ARHGAP31, ARHGEF10, ARHGEF12, ARHGEF15, ARHGEF17, ARHGEF26, ARHGEF37, ARHGEF4, ARHGEF40, ARHGEF9, ARID4A, ARID5A, ARID5B, ARK2C, ARL10, ARL14EP, ARL15, ARL3, ARL4D, ARL6, ARL6IP5, ARLN, ARMC9, ARMCX1, ARMCX2, ARMCX3, ARNT, ARNT2, ARRDC3, ARRDC4, ARSB, ARSI, AS3MT, ASAP1, ASB1, ASB5, ASH1L, ASMTL, ASPA, ASTN1, ATL1, ATM, ATN1, ATOH8, ATOSA, ATP10A, ATP10D, ATP1A2, ATP1B2, ATP2B4, ATP6V1E1, ATP8B2, ATRX, ATXN1, AUTS2, AVPR1A, AXL, AZIN2, B3GALNT1, B3GNT9, BACE1, BACH2, BAG3, BARX1, BAZ2B, BBOF1, BBS10, BBS12, BBS2, BBS4, BBS9, BBX, BCAM, BCAT1, BCL2, BCL6, BCL6B, BCL9, BEND6, BEX3, BEX4, BGN, BHLHE22, BICC1, BICD2, BICRAL, BLVRA, BMERB1, BMP1, BMP6, BMPER, BMPR1B, BMPR2, BMX, BNC2, BNIP2, BNIP3, BNIP3L, BOC, BOD1L1, BRD10, BRMS1L, BST1, BTBD7, BTG2, C11orf68, C12orf57, C12orf60, C16orf86, C1QTNF1, C1QTNF2, C1QTNF4, C1QTNF7, C1QTNF9, C1R, C1RL, C1S, C1orf198, C1orf21, C1orf216, C1orf54, C2CD2, C3, C3orf18, C3orf70, C5orf24, C7, C8orf88, CA5B, CAB39L, CACHD1, CACNA1C, CACNA1H, CACNA2D1, CACNA2D3, CACNB2, CADM1, CALCOCO1, CALCRL, CALHM2, CALHM5, CALM1, CALU, CAMK1, CAMK1D, CAMK2G, CAMSAP1, CAMSAP2, CAMTA2, CAND2, CAP2, CAPRIN2, CAPS2, CARTPT, CASC3, CASQ1, CASQ2, CAST, CAV1, CAV2, CAVIN1, CAVIN2, CAVIN3, CBFA2T3, CBL, CBLN3, CBR3, CBX6, CBX7, CC2D2A, CC2D2B, CCDC102A, CCDC102B, CCDC106, CCDC136, CCDC146, CCDC149, CCDC178, CCDC184, CCDC3, CCDC50, CCDC69, CCDC8, CCDC80, CCDC81, CCDC85A, CCDC88A, CCDC89, CCDC92, CCL2, CCL23, CCM2L, CCN1, CCN4, CCNI, CCNY, CCPG1, CCR10, CCSER2, CD109, CD200, CD248, CD34, CD36, CD44, CD59, CD81, CD93, CD99, CD99L2, CDC50A, CDH10, CDH11, CDH13, CDH5, CDH6, CDIP1, CDIPT, CDK14, CDK17, CDKL2, CDKN1C, CDKN2C, CDO1, CDON, CDS2, CEBPD, CEP112, CEP126, CEP170, CEP63, CEP85L, CERCAM, CERK, CERS5, CES1, CFAP69, CFD, CFH, CFHR1, CFL2, CGGBP1, CGNL1, CGRRF1, CH25H, CHD3, CHD6, CHD9, CHIC1, CHL1, CHN1, CHODL, CHRD, CHRDL1, CHRDL2, CHRNA3, CHST1, CHST10, CHST14, CHST15, CHST3, CHST7, CHSY1, CHSY3, CILP, CIRBP, CKB, CKMT2, CLASP1, CLCN6, CLDN5, CLDND1, CLEC11A, CLEC14A, CLEC1A, CLIC4, CLIP1, CLIP4, CLK1, CLMP, CLSTN2, CLSTN3, CLU, CMTM3, CMTM5, CMYA5, CNKSR2, CNN1, CNN3, CNPY4, CNR1, CNRIP1, CNST, CNTLN, CNTN1, CNTN2, CNTN4, CNTNAP1, CNTNAP3, COL12A1, COL15A1, COL16A1, COL18A1, COL1A1, COL1A2, COL21A1, COL24A1, COL3A1, COL4A1, COL4A2, COL4A4, COL4A5, COL4A6, COL5A1, COL5A2, COL6A1, COL6A2, COL6A3, COL8A1, COL8A2, COLEC11, COLEC12, COLGALT2, COLQ, COMP, COPS8, COPZ2, COQ10A, CORO1C, CORO2B, CORO6, COX7A1, CPE, CPEB1, CPED1, CPLANE1, CPNE2, CPNE8, CPQ, CPT1C, CPXM1, CPXM2, CPZ, CRBN, CREB3L2, CREB5, CREBBP, CREBL2, CREBRF, CRELD1, CREM, CRIP2, CRISPLD1, CRISPLD2, CRMP1, CRTAC1, CRTAP, CRY2, CRYAB, CSDC2, CSDE1, CSF1, CSGALNACT1, CSGALNACT2, CSPG4, CSRNP2, CSRNP3, CSRP1, CTDSP1, CTDSP2, CTF1, CTHRC1, CTIF, CTNNA3, CTNNAL1, CTSF, CTSK, CTSO, CTTNBP2, CTTNBP2NL, CUEDC1, CUEDC2, CUX1, CX3CR1, CXCL12, CYB5R3, CYBRD1, CYGB, CYP1B1, CYP46A1, CYP7B1, CYS1, CYTH3, CYTL1, CYYR1, CZIB, DAAM1, DAAM2, DAB2, DACT3, DAPK3, DAZL, DBN1, DCAF12L2, DCAF5, DCAF6, DCBLD2, DCHS1, DCLK1, DCLK2, DCN, DCP1B, DCTN2, DCTN3, DCX, DDR2, DDX24, DDX5, DEF8, DEGS1, DENND2C, DENND5A, DEPP1, DES, DGKG, DGKI, DGLUCY, DHH, DHRS12, DICER1, DIO2, DIP2C, DIPK1A, DIPK2A, DIPK2B, DISC1, DIXDC1, DKK2, DKK3, DLC1, DLG2, DLG4, DLL1, DMD, DMGDH, DMPK, DMXL1, DNAAF9, DNAJB5, DNAJC18, DNAJC24, DNAJC27, DNER, DNM1, DNM3, DOCK1, DOCK11, DOCK3, DOCK4, DOCK9, DOK5, DPF2, DPT, DPY19L2, DPYSL2, DPYSL3, DRC11, DSEL, DST, DSTN, DSTYK, DTNA, DTWD1, DTX1, DTX3, DUSP1, DUSP22, DUSP26, DUSP3, DVL2, DVL3, DYNC1I1, DYNC1LI2, DYNC2H1, DYNC2I1, DYNLT5, DYRK1A, DYRK3, DYSF, DZIP1, DZIP3, EBF1, EBF2, EBF3, ECM1, ECRG4, EDNRA, EDNRB, EEF2, EFCC1, EFEMP1, EFHD1, EFS, EGFL7, EGFLAM, EGR1, EGR2, EGR3, EHBP1, EHD2, EHD3, EID2B, EIF1B, EIF4ENIF1, ELANE, ELAPOR2, ELF2, ELK3, ELMO2, ELN, ELOVL2, ELOVL5, EMILIN1, EML1, EMP1, EMP3, ENAH, ENG, ENO2, ENOX1, ENPEP, EOGT, EPAS1, EPB41L2, EPB41L3, EPC1, EPC2, EPDR1, EPHA3, EPHA4, EPHA7, EPHB6, EPHX1, EPM2A, EPM2AIP1, EPN2, EPS15, ERC1, ERCC1, ERCC6L2, ERG, ERRFI1, ESAM, ESR1, ESYT1, ESYT2, ETFRF1, ETV1, EVA1C, EVC2, EXTL2, EZH1, F10, F13A1, F8, FABP3, FADS3, FAM107A, FAM110B, FAM110D, FAM114A2, FAM117A, FAM120B, FAM120C, FAM124A, FAM124B, FAM131A, FAM13B, FAM13C, FAM149A, FAM167B, FAM168A, FAM168B, FAM171B, FAM181B, FAM184A, FAM20B, FAM20C, FAM216A, FAM219A, FAM227B, FAM228A, FAM228B, FAM229B, FAM43A, FAM43B, FAM53C, FAM78B, FAM89B, FAM8A1, FAP, FAT4, FAXC, FAXDC2, FBLN1, FBLN2, FBLN5, FBLN7, FBN1, FBXL2, FBXL20, FBXL22, FBXL5, FBXL7, FBXO17, FBXO31, FBXO32, FBXO8, FBXW11, FEM1B, FER, FERRY3, FES, FEZ1, FEZ2, FGD1, FGF1, FGF10, FGF13, FGF14, FGFR1, FHIP2A, FHL1, FHL3, FHL5, FHOD3, FIBIN, FIGN, FILIP1, FILIP1L, FJX1, FKBP14, FKBP5, FKBP7, FKRP, FLNA, FLOT1, FLRT2, FLYWCH1, FMN2, FMNL3, FMO1, FMOD, FN1, FNBP1, FNDC1, FNDC4, FNDC5, FOLR2, FOXC2, FOXF1, FOXF2, FOXJ2, FOXN3, FOXO1, FOXO3, FOXP1, FOXP2, FOXS1, FREM1, FRMD6, FRRS1L, FRY, FRZB, FSCN1, FSIP1, FSTL1, FSTL3, FTO, FUNDC2, FYCO1, FYN, FZD1, FZD2, FZD7, FZD8, GAA, GAB1, GAB2, GABARAPL1, GADD45B, GALNT11, GALNT13, GALNT15, GALNT16, GALNT17, GAP43, GARNL3, GARRE1, GAS1, GAS6, GAS7, GASK1B, GATA2, GATAD2B, GDF10, GEM, GFOD1, GFPT2, GFRA1, GFRA2, GFRA3, GGT5, GHR, GID4, GJA1, GJA5, GJC1, GJC2, GLDN, GLG1, GLI1, GLI2, GLI3, GLIPR2, GLIS2, GLIS3, GLRB, GLT8D2, GLTP, GNA12, GNA14, GNAI1, GNAI2, GNAL, GNAO1, GNB1, GNB4, GNB5, GNG11, GNG12, GNG7, GNPDA2, GNS, GPBAR1, GPC1, GPC3, GPC6, GPIHBP1, GPM6A, GPM6B, GPR146, GPR155, GPR161, GPR162, GPR176, GPR20, GPR68, GPR88, GPRASP3, GPSM1, GPX3, GPX7, GPX8, GRAMD1A, GRB10, GREM1, GREM2, GRIK5, GRIN2A, GRK3, GRK4, GRK5, GRP, GSDME, GSN, GSPT2, GSTM5, GTF2A1L, GUCY1A1, GUCY1A2, GUCY1B1, GYPC, H6PD, HABP4, HACD1, HACD4, HAPSTR1, HAS1, HAS2, HCFC1R1, HCFC2, HDAC4, HDAC5, HDAC9, HDGFL3, HDX, HEATR6, HECTD2, HECW2, HELQ, HELZ, HERC1, HERC5, HEY1, HEY2, HEYL, HGF, HIC1, HIGD1B, HIP1, HIPK3, HIVEP2, HK1, HLF, HMBOX1, HMCN1, HNRNPA0, HOMER3, HOOK3, HOPX, HOXA2, HOXA3, HOXB2, HPGDS, HRC, HS3ST3A1, HSD11B1, HSD17B14, HSD17B6, HSPA12B, HSPA2, HSPB1, HSPB3, HSPB6, HSPB7, HSPB8, HSPG2, HTR2A, HTRA1, HYAL2, HYCC1, ICA1L, ICAM2, ID3, ID4, IFFO1, IFNAR1, IFT140, IFT46, IFT81, IGDCC4, IGFBP4, IGFBP5, IGFBP6, IGFBP7, IGIP, IGSF11, IGSF21, IL11RA, IL17D, IL17RD, IL1R1, IL1RAPL1, IL33, IL34, IL3RA, IL4R, IL6R, IL6ST, ILK, INA, ING4, INHBB, INKA1, INKA2, INPP4A, INPP5A, INPP5B, INPP5F, INTS6L, INTU, IQSEC1, IRAG1, IRAK3, IRF2BPL, IRS1, ISCU, ISL2, ISLR2, ITGA1, ITGA10, ITGA11, ITGA7, ITGA8, ITGB1, ITGB1BP2, ITGB5, ITIH3, ITIH5, ITPKB, ITPR2, ITPRIP, ITSN1, JADE2, JAK1, JAKMIP2, JAM2, JAZF1, JHY, JMY, JPH2, KANK1, KANK2, KANK3, KAT2B, KAT6A, KAT6B, KATNAL1, KCNA5, KCNAB1, KCND1, KCND2, KCND3, KCNE4, KCNH2, KCNIP1, KCNIP3, KCNJ8, KCNK2, KCNK3, KCNMA1, KCNMB4, KCNN2, KCNN3, KCNS3, KCTD12, KCTD15, KCTD20, KDR, KERA, KHDRBS3, KIAA0232, KIAA0513, KIAA0930, KIAA1586, KIAA1755, KIDINS220, KIF17, KIF1B, KIF3C, KIF5C, KIFAP3, KIRREL1, KIT, KITLG, KL, KLC1, KLF10, KLF11, KLF12, KLF7, KLF8, KLF9, KLHDC8B, KLHL10, KLHL15, KLHL2, KLHL20, KLHL21, KLHL22, KLHL26, KLHL3, KLHL4, KLHL41, KLHL42, KLHL5, KMT2A, KPNA5, KRABD3, KRABD4, KSR1, L3HYPDH, L3MBTL3, LAMA2, LAMA4, LAMA5, LAMB1, LAMB2, LAMP5, LAPTM4A, LARGE1, LARP6, LATS2, LAYN, LBH, LCAT, LDB2, LDB3, LDLRAD3, LDLRAD4, LDOC1, LEF1, LEFTY2, LEPR, LGALS1, LGI1, LGI2, LGI4, LHFPL2, LHFPL6, LHX6, LIFR, LIMCH1, LIMS1, LIMS2, LIN7A, LIX1L, LMO1, LMO2, LMOD1, LNPEP, LONRF1, LONRF2, LOXL1, LOXL3, LOXL4, LPAR1, LPAR4, LPL, LPP, LRCH2, LRCH3, LRFN5, LRIG1, LRP1, LRP12, LRRC2, LRRC32, LRRC49, LRRC4C, LRRK2, LRRN2, LRRN4CL, LSAMP, LTBP1, LTBP3, LTBP4, LTC4S, LUM, LURAP1, LURAP1L, LXN, LYRM9, LYST, LYVE1, LZTS1, LZTS2, MACF1, MAF, MAGED2, MAGEE1, MAGEH1, MAGI2, MAML2, MAMLD1, MAN1A1, MAN1C1, MAOB, MAP1A, MAP1B, MAP1LC3A, MAP1LC3B, MAP2, MAP3K14, MAP3K6, MAP3K7CL, MAP4, MAP4K4, MAP6, MAP7D1, MAPK10, MAPK8IP1, MAPKBP1, MAPRE2, MAPT, MARCKS, MARF1, MARK1, MATN3, MAU2, MBD5, MBNL1, MBNL2, MBTPS1, MCC, MCRIP1, MCTP1, MDFIC, MDGA1, ME3, MECP2, MED13L, MEF2A, MEF2C, MEF2D, MEGF8, MEGF9, MEIS2, MEIS3, MEOX1, MEOX2, MERTK, METTL22, MEX3B, MFAP4, MFAP5, MICAL2, MIER1, MINDY2, MITF, MKNK1, MKX, MLF1, MLLT1, MLLT11, MMD, MMP16, MMP19, MMP2, MMP23B, MMRN1, MMRN2, MN1, MOAP1, MOB1B, MOB2, MOB3C, MOCS1, MORN5, MOXD1, MPDZ, MPP2, MPPED2, MPRIP, MRAS, MRC2, MRGPRF, MRTFA, MRTFB, MS4A2, MSANTD4, MSN, MSRB3, MTCL1, MTCL2, MTMR9, MTR, MTSS1, MTURN, MTX3, MUS81, MVB12B, MXI1, MXRA5, MXRA7, MXRA8, MYADM, MYCT1, MYEF2, MYH10, MYH11, MYH9, MYL6, MYL6B, MYLIP, MYLK, MYO1C, MYO1H, MYO9A, MYOC, MYOCD, MYOF, MYOM1, MYOT, MYOZ3, MYRIP, N4BP2L1, N4BP2L2, NAALAD2, NAALADL1, NAB2, NACC2, NALCN, NAP1L1, NAP1L2, NAP1L3, NAT14, NATD1, NAV2, NAV3, NBEA, NBPF1, NCALD, NCAM1, NCAM2, NCOA1, NCS1, NDEL1, NDN, NDNF, NDRG2, NDRG4, NDST1, NEDD4, NEFH, NEFL, NEK1, NEK7, NEK9, NES, NEXMIF, NEXN, NFASC, NFAT5, NFATC1, NFATC4, NFE2L1, NFIA, NFIB, NFIC, NFIL3, NFIX, NFYB, NIBAN1, NID1, NID2, NIM1K, NIN, NIPAL3, NIPSNAP3B, NISCH, NKAPL, NKIRAS1, NKX3-2, NLGN1, NLGN2, NLGN3, NLGN4X, NLGN4Y, NLRP1, NLRX1, NME4, NME5, NMNAT2, NMUR1, NNMT, NOG, NOP53, NOS3, NOTCH2, NOTCH3, NOTCH4, NOVA1, NOX4, NPAS3, NPR1, NPR2, NPR3, NPTN, NPTX1, NPTX2, NPTXR, NPY, NR1H2, NR2F1, NR2F2, NR3C1, NRBP2, NREP, NRIP2, NRIP3, NRK, NRN1, NRP1, NRP2, NRSN2, NRTN, NRXN1, NRXN2, NRXN3, NTM, NTN1, NTNG1, NTNG2, NTRK2, NUAK1, NUCKS1, NUDT11, NUMBL, NUPR1, NXN, NXPE3, NXPH3, OAF, OLFM1, OLFML2A, OLFML2B, OLFML3, ORAI3, OSBPL1A, OSBPL5, OSBPL6, OSMR, OSR1, OSTM1, OXCT1, P2RY1, P2RY14, P3H1, P3H2, P3H3, P4HA3, PABPC5, PACS1, PAFAH1B1, PAIP2, PAK3, PALD1, PALLD, PALM, PAM, PAMR1, PAPLN, PAPPA, PARD3B, PARD6G, PARM1, PARP8, PARVA, PBX1, PBX3, PBXIP1, PCBP3, PCDH10, PCDH12, PCDH17, PCDH18, PCDH19, PCDH7, PCDH9, PCDHGA4, PCDHGB7, PCF11, PCGF2, PCMTD1, PCNX1, PCOLCE2, PCP4, PDE10A, PDE1A, PDE1B, PDE1C, PDE2A, PDE3A, PDE4D, PDE4DIP, PDE5A, PDE9A, PDGFB, PDGFC, PDGFD, PDGFRA, PDGFRB, PDGFRL, PDK3, PDLIM3, PDLIM5, PDLIM7, PDPN, PDPR, PDZD2, PDZD4, PDZRN3, PDZRN4, PEA15, PEAK1, PECAM1, PELI3, PENK, PER1, PFDN5, PFKM, PGBD1, PGM5, PGR, PHACTR1, PHACTR2, PHC1, PHC2, PHC3, PHF1, PHF13, PHF2, PHF20, PHF21A, PHLDA3, PHLDB1, PHLDB2, PHTF2, PHYHIP, PHYHIPL, PI16, PI4K2A, PI4KA, PIAS3, PICALM, PID1, PIEZO2, PIK3IP1, PIK3R1, PIKFYVE, PIM1, PIP4K2B, PIP4P2, PIP5K1C, PJA1, PJVK, PKD1, PKD2, PKIA, PKIG, PKN1, PKNOX1, PKNOX2, PLA2G4C, PLA2G5, PLA2R1, PLAC9, PLAGL1, PLAT, PLBD2, PLCB1, PLCD4, PLCG1, PLCXD3, PLEKHA4, PLEKHF1, PLEKHG2, PLEKHH2, PLEKHM3, PLEKHO1, PLOD2, PLP1, PLPP1, PLPP3, PLPP7, PLPPR2, PLPPR4, PLS3, PLSCR4, PLTP, PLXDC2, PLXNA4, PLXND1, PMP2, PMP22, PNCK, PNMA1, PNMA8A, PNRC1, PODXL, POFUT4, POGLUT2, POGLUT3, POLI, POLK, POLR3GL, POMC, POPDC1, POPDC2, POU6F1, PPFIA2, PPFIBP1, PPM1A, PPM1K, PPM1L, PPP1R12B, PPP1R12C, PPP1R3C, PPP1R3F, PPP2R2B, PPP2R3A, PPP2R5B, PPP3CB, PRAF2, PRCP, PRDM2, PRDM5, PRDM8, PRELP, PREX2, PRICKLE1, PRICKLE2, PRIMA1, PRKAA2, PRKAB2, PRKACA, PRKACB, PRKAG2, PRKAR1A, PRKAR2B, PRKCA, PRKCE, PRKD1, PRKD3, PRKG1, PRKN, PRMT2, PRND, PRNP, PROS1, PRPH2, PRRG3, PRRT1, PRRT3, PRRX1, PRSS23, PRTG, PRXL2C, PSD, PTBP2, PTCH1, PTCHD1, PTEN, PTGDR, PTGER1, PTGER3, PTGFR, PTGFRN, PTGIR, PTGIS, PTGS1, PTH1R, PTN, PTP4A3, PTPDC1, PTPN13, PTPN14, PTPN21, PTPRB, PTPRD, PTPRM, PTPRS, PURA, PXDC1, PXK, PYGL, PYGM, PYGO1, PZP, QKI, QTMAN, RAB11FIP2, RAB11FIP3, RAB11FIP5, RAB12, RAB23, RAB29, RAB2B, RAB31, RAB32, RAB34, RAB3C, RAB5B, RAB6B, RAB7B, RAB9B, RABGAP1, RABGEF1, RADIL, RAI14, RAMP1, RAMP2, RAMP3, RANBP3, RAP1A, RAPGEF1, RAPGEF4, RARA, RARB, RARRES2, RASA1, RASA3, RASD2, RASGRP2, RASL12, RASSF3, RASSF8, RASSF9, RBFOX2, RBL2, RBM24, RBM43, RBMS1, RBMS2, RBMS3, RBP7, RBPJ, RBPMS, RBSN, RCAN1, RCAN2, RCBTB2, RCN3, RCOR3, RECK, RECQL, REEP1, REEP2, REEP5, REM1, RERE, RERG, RET, REV3L, REXO2, RFLNB, RFTN2, RFX2, RGCC, RGL1, RGMA, RGMB, RGS17, RGS22, RGS4, RGS5, RGS9, RHBDL3, RHEX, RHOB, RHOJ, RIC3, RIMS3, RIN3, RING1, RIPOR1, RMDN2, RNASEL, RND2, RNF11, RNF115, RNF122, RNF130, RNF14, RNF144A, RNF146, RNF150, RNF175, RNF180, RNF185, RNF216, RNF217, RNF24, RNF38, RNLS, RO60, ROBO1, ROBO3, ROBO4, ROCK1, ROM1, ROR1, ROR2, RORA, RORB, RPS6KA2, RRAD, RRAGA, RRAGB, RRAGD, RRAS, RSPO1, RSPO2, RSU1, RTL3, RTL8C, RTN1, RTN2, RTN4, RUFY3, RUNDC3B, RUNX1, RUNX1T1, RUSC2, RWDD1, RXRA, RYBP, RYR2, RYR3, S100PBP, S1PR1, S1PR2, S1PR3, SACS, SALL2, SAMD11, SAMD4A, SAMTOR, SARM1, SASH1, SAXO6, SBSPON, SCAPER, SCARA3, SCARA5, SCD5, SCG2, SCG5, SCMH1, SCN1B, SCN2B, SCN3B, SCN4B, SCN7A, SCN9A, SCPEP1, SCRG1, SCRN1, SCUBE2, SDC2, SDC3, SDK1, SEC23A, SEC31A, SEC62, SECISBP2L, SELENOM, SELENOW, SELP, SEMA3A, SEMA3C, SEMA3G, SEMA4C, SEMA6C, SEMA6D, SENP7, SEPTIN2, SEPTIN4, SEPTIN6, SEPTIN7, SERGEF, SERINC1, SERP2, SERPINE1, SERPINE2, SERPINF1, SERPING1, SERPINH1, SERPINI1, SERTAD2, SERTAD4, SESTD1, SETBP1, SETD3, SETD7, SFRP1, SFRP2, SFXN3, SGCA, SGCB, SGCD, SGCE, SGCG, SGIP1, SGSM2, SH2D3C, SH3BGR, SH3BGRL, SH3BP5, SH3D19, SH3PXD2A, SH3PXD2B, SH3RF3, SHANK3, SHC3, SHC4, SHE, SHISA2, SHISA3, SHISA4, SHROOM4, SIK3, SIPA1L2, SIRPA, SIX2, SKAP2, SKI, SKP1, SLC15A4, SLC16A14, SLC16A2, SLC16A7, SLC22A17, SLC23A2, SLC24A3, SLC25A12, SLC25A27, SLC25A4, SLC25A42, SLC25A53, SLC26A11, SLC29A1, SLC2A3, SLC30A4, SLC35B4, SLC35F1, SLC36A4, SLC39A13, SLC48A1, SLC4A3, SLC4A7, SLC66A3, SLC6A1, SLC6A16, SLC7A2, SLC8A2, SLC9A9, SLCO1C1, SLCO2A1, SLCO3A1, SLIT2, SLIT3, SLITRK3, SLITRK4, SLITRK5, SLMAP, SMAD5, SMAD7, SMAD9, SMARCA1, SMARCA2, SMARCD3, SMG6, SMIM3, SMIM43, SMO, SMOC2, SMPD1, SMPX, SMTN, SNAI2, SNAP25, SNAPC2, SNCA, SNCAIP, SNED1, SNN, SNRK, SNRPN, SNTA1, SNTB2, SNX1, SNX18, SNX19, SNX21, SNX27, SNX29, SNX3, SNX33, SOBP, SOCS2, SOD3, SORBS1, SORBS2, SORBS3, SORCS1, SORCS2, SOS1, SOS2, SOX17, SOX18, SOX5, SOX7, SPARC, SPARCL1, SPART, SPATA7, SPIN1, SPIN2A, SPIRE1, SPOCK1, SPON1, SPON2, SPOP, SPRY1, SPRYD3, SPSB1, SRF, SRPX2, SRSF12, SRSF5, SSBP2, SSH1, ST3GAL1, ST3GAL3, ST3GAL4, ST3GAL6, ST6GAL2, ST6GALNAC3, ST6GALNAC5, ST6GALNAC6, ST8SIA1, STAB1, STAC, STARD13, STARD8, STAT3, STAT5B, STC2, STEAP4, STIM1, STK32B, STK38L, STK40, STMN2, STOM, STOX2, STUM, STX2, STX8, STXBP1, SUFU, SUGCT, SULF1, SULT1C4, SUN2, SUSD2, SUSD6, SV2A, SV2B, SVBP, SVEP1, SVIL, SWAP70, SYDE1, SYN3, SYNC, SYNDIG1, SYNE1, SYNE3, SYNGAP1, SYNGR1, SYNJ1, SYNM, SYNPO, SYNPO2, SYPL2, SYT11, TAB2, TAC1, TACC1, TACR2, TAFA4, TAFA5, TAGLN, TAMALIN, TANC1, TAOK1, TBC1D1, TBC1D17, TBC1D19, TBC1D20, TBC1D2B, TBC1D9, TBCK, TBKBP1, TBL1X, TBX2, TBXA2R, TCEA2, TCEAL1, TCEAL2, TCEAL3, TCEAL4, TCEAL7, TCEAL8, TCF12, TCF15, TCF21, TCF4, TCF7L1, TCP11L1, TCTN1, TDRD10, TDRD6, TDRP, TEAD1, TEAD2, TEAD3, TECPR2, TEF, TENM1, TENM3, TENT5B, TERF2IP, TFE3, TGFB1, TGFB1I1, TGFB2, TGFBI, TGFBR1, TGFBR2, TGFBR3, TGM2, THAP8, THBD, THNSL2, THRA, THSD4, THYN1, TIE1, TIMP2, TK2, TLCD5, TLE4, TLL1, TLN1, TLR5, TMCC1, TMEM100, TMEM108, TMEM109, TMEM119, TMEM121, TMEM130, TMEM167B, TMEM178A, TMEM185A, TMEM200B, TMEM245, TMEM255B, TMEM35A, TMEM45A, TMEM47, TMEM59L, TMEM74, TMEM88, TMEM8B, TMOD1, TMOD2, TMSB15A, TMSB15B, TMT1A, TMTC1, TMX3, TMX4, TNFRSF1A, TNFSF4, TNN, TNRC6A, TNRC6B, TNRC6C, TNS1, TNS2, TOMM7, TOR1AIP1, TOX, TPM1, TPM2, TPM4, TPO, TPST1, TRAK2, TRAM1L1, TRIL, TRIM23, TRIM44, TRIM8, TRIM9, TRIO, TRIOBP, TRPC1, TRPC4, TRPC6, TRPS1, TSC22D1, TSC22D2, TSC22D3, TSHZ1, TSHZ3, TSLP, TSPAN11, TSPAN18, TSPAN2, TSPAN4, TSPAN7, TSPAN9, TSPOAP1, TSPYL2, TSPYL4, TSPYL5, TTBK2, TTC23, TTC3, TTC7B, TTL, TTLL1, TTLL7, TTYH2, TUB, TUBB2B, TUBB6, TUBG2, TUSC1, TUSC3, TWIST1, TWSG1, TXNDC15, TXNIP, UACA, UBE2E2, UBE2G2, UBE2Q2, UBQLN2, UBTD1, UBXN1, UBXN6, UCHL1, UFSP2, ULK1, ULK2, UNKL, UROD, USHBP1, USP11, USP13, USP25, USP34, USP4, USP44, USP51, UST, UTRN, UVRAG, VAMP2, VAMP4, VAMP5, VASH1, VASH2, VASN, VAT1, VAT1L, VCAN, VCL, VEGFB, VEGFC, VEGFD, VENTX, VEZF1, VGLL3, VIM, VIPR2, VIT, VKORC1, VLDLR, VPS11, VPS13D, VPS35L, VPS45, VSTM4, WASF1, WASF2, WASF3, WBP1L, WDFY3, WDPCP, WDR1, WDR17, WDR19, WDR35, WDR37, WDR47, WDR48, WDR7, WDR82, WDR91, WFDC1, WFS1, WHRN, WLS, WNK1, WNK3, WNT2B, WNT9A, WSCD1, WSCD2, WTIP, WWC2, WWC3, WWTR1, XKR4, XPC, XYLT1, YAP1, YBX3, YPEL1, YPEL2, YPEL3, YPEL5, ZBED5, ZBTB10, ZBTB20, ZBTB37, ZBTB38, ZBTB4, ZBTB46, ZC3H6, ZC3H7A, ZC3HAV1, ZCCHC24, ZDHHC15, ZDHHC17, ZEB1, ZEB2, ZFAND3, ZFAND5, ZFHX3, ZFHX4, ZFP1, ZFP2, ZFP30, ZFP36, ZFP36L1, ZFP37, ZFP82, ZFP90, ZFYVE1, ZFYVE26, ZHX2, ZHX3, ZIK1, ZKSCAN8, ZMAT1, ZMAT3, ZMIZ1, ZMYND11, ZNF106, ZNF132, ZNF134, ZNF135, ZNF136, ZNF175, ZNF229, ZNF234, ZNF25, ZNF264, ZNF285, ZNF287, ZNF302, ZNF304, ZNF311, ZNF319, ZNF329, ZNF331, ZNF333, ZNF346, ZNF347, ZNF354C, ZNF358, ZNF362, ZNF366, ZNF382, ZNF385B, ZNF385D, ZNF404, ZNF407, ZNF415, ZNF423, ZNF426, ZNF428, ZNF43, ZNF436, ZNF438, ZNF439, ZNF441, ZNF449, ZNF462, ZNF467, ZNF470, ZNF471, ZNF491, ZNF496, ZNF500, ZNF501, ZNF502, ZNF518B, ZNF529, ZNF532, ZNF546, ZNF566, ZNF568, ZNF570, ZNF573, ZNF582, ZNF599, ZNF610, ZNF615, ZNF641, ZNF649, ZNF658, ZNF665, ZNF667, ZNF671, ZNF677, ZNF704, ZNF793, ZNF829, ZNF83, ZSCAN30, ZXDA, ZYG11B
Column: Table1.XLSX-Table_S3-Table_S3_Genes_in_each_module_detected_by_WGCNA
Caption: Click here for additional data file

Genes (651): ABCA1, ABCD2, ABCG1, ABI3, ACAP1, ACP2, ADA2, ADAM8, ADAP2, ADGRE1, ADGRE2, AGAP2, AIF1, AIM2, AKNA, AKR1B1, ALOX5AP, AMDHD2, AMPD1, AMPD3, ANGPTL6, ANKRD44, ANKRD55, ANXA2R, AOAH, APBA2, APBB1IP, APOBEC3F, APOBEC3G, APOBR, APOC1, APOE, APOL3, ARHGAP15, ARHGAP17, ARHGAP25, ARHGAP30, ARHGAP45, ARHGAP9, ARHGDIB, ARHGEF3, ARHGEF6, ARL11, ARL4C, ARRDC2, ATP6V1B2, ATP8B4, B2M, BANK1, BASP1, BATF3, BCL2A1, BCL2L11, BIN2, BIRC3, BLK, BMP2K, BTG1, BTK, BTLA, BTN2A2, BTN3A1, BTN3A2, BTN3A3, C16orf54, C1QA, C1QB, C1QC, C1orf162, C3AR1, C5AR1, CAMK1G, CAMK4, CARD16, CARD8, CARMIL2, CASP1, CASP4, CASS4, CCL13, CCL17, CCL18, CCL22, CCL8, CCR1, CCR2, CCR4, CCR6, CCR7, CD14, CD163, CD163L1, CD180, CD19, CD1A, CD1B, CD1C, CD1D, CD1E, CD2, CD200R1, CD209, CD22, CD226, CD244, CD247, CD27, CD300A, CD300C, CD300LB, CD33, CD38, CD3E, CD3G, CD4, CD40, CD40LG, CD48, CD5, CD52, CD53, CD6, CD69, CD70, CD72, CD74, CD79A, CD79B, CD80, CD83, CD84, CD86, CD8A, CD96, CEACAM21, CELF2, CFLAR, CHI3L2, CHST11, CHST12, CHST2, CIITA, CLEC10A, CLEC12A, CLEC2D, CLEC4A, CLEC4E, CLEC7A, CLIC2, CMKLR1, CNEP1R1, CNN2, CNOT6L, CNTRL, CORO1A, CPNE5, CPVL, CR1, CR2, CRTAM, CSF2RA, CSF2RB, CSF3R, CST7, CSTA, CTLA4, CTSB, CTSC, CTSL, CTSS, CTSW, CTSZ, CX3CL1, CXCL10, CXCL13, CXCL9, CXCR3, CXCR4, CYBC1, CYFIP2, CYSLTR1, CYTH1, CYTH4, CYTIP, DAPP1, DCP2, DEF6, DENND1C, DENND3, DERL3, DNAJB9, DNAJC5B, DNASE1L3, DNASE2, DOCK10, DOCK2, DOCK8, DOK2, DOK3, DPEP2, DPYD, DRAM1, DSE, DUSP5, EAF2, EBI3, EDEM1, ELMO1, ENPP2, EOMES, ERN1, ETS1, EVL, FAM20A, FAM78A, FAS, FASLG, FBXW7, FCER1G, FCGR2A, FCGR2B, FCGR3A, FCGR3B, FCHSD2, FCMR, FCN1, FCRL2, FCRL3, FCRL4, FCRL5, FCRLA, FCRLB, FDCSP, FERMT3, FGD3, FGFBP2, FGR, FICD, FKBP15, FLI1, FLT3, FMNL1, FPR1, FYB1, GAB3, GAL3ST4, GAPT, GATA3, GBP1, GBP2, GBP4, GBP5, GCSAM, GFI1, GGA2, GIMAP2, GIMAP4, GIMAP6, GIMAP7, GIMAP8, GIT2, GLCCI1, GLUL, GM2A, GNA15, GNG2, GNGT2, GNPTAB, GP1BA, GPNMB, GPR132, GPR137B, GPR174, GPSM3, GRAP2, GRB2, GRN, GZMA, GZMK, GZMM, HAMP, HAPLN3, HCK, HCLS1, HCST, HERPUD1, HIVEP3, HK3, HLA-DOA, HLA-DOB, HLA-DPA1, HLA-DPB1, HLA-DQA1, HLA-DQB2, HLA-DRA, HLA-DRB1, HLA-DRB5, HLA-E, HMOX1, HPS5, HS3ST2, HS3ST3B1, HSF5, HTRA4, ICAM1, ICAM3, ICOS, IFI16, IGLL1, IKZF1, IKZF3, IL10, IL10RA, IL12RB1, IL12RB2, IL15, IL16, IL17RA, IL18BP, IL18R1, IL18RAP, IL21R, IL27RA, IL2RA, IL2RB, IL4I1, IL7R, INPP5D, IRAG2, IRF4, IRF5, IRF8, ITGA4, ITGAL, ITGAM, ITGAX, ITGB2, ITGB7, ITK, JAK2, JAK3, JAKMIP1, JAML, KBTBD8, KCNAB2, KIF21B, KLHDC7B, KLRC1, KLRD1, KLRF1, KLRG1, KMO, LAG3, LAIR1, LAMP3, LAPTM5, LAT2, LAX1, LCK, LCP1, LCP2, LGMN, LILRA1, LILRA2, LILRB1, LILRB2, LILRB4, LILRB5, LIMD2, LIPA, LITAF, LPXN, LSP1, LST1, LTA, LTB, LY86, LY9, LY96, MAFB, MAN2B1, MAP4K1, MATK, MBP, MCL1, MCOLN2, MCUB, MED12L, MEI1, MFNG, MFSD1, MGAT1, MMP25, MNDA, MPP1, MR1, MS4A1, MS4A14, MS4A4A, MS4A6A, MSL3, MSR1, MYCBP2, MYO1F, MYO1G, MYO5A, MYO9B, NABP1, NAGK, NAIP, NCF1, NCF4, NCKAP1L, NDST2, NECAP2, NELL2, NFAM1, NFKB1, NINJ1, NKG7, NLRC3, NLRC4, NLRC5, NLRP3, NOD2, NPC2, NPL, OLR1, OPRL1, OSCAR, P2RX1, P2RX7, P2RY10, P2RY6, P2RY8, PAG1, PARP11, PARP15, PARVG, PCED1B, PDCD1, PDE4B, PDE7A, PFKFB3, PHF11, PIK3AP1, PIK3CD, PIK3CG, PIK3R5, PIK3R6, PILRA, PIM2, PIP4K2A, PITPNC1, PKHD1L1, PLA1A, PLA2G2D, PLA2G7, PLAAT4, PLCB2, PLCG2, PLCL2, PLD3, PLEK, PLXNC1, PNOC, POU2AF1, POU2F2, PPM1M, PPP1R16B, PRAM1, PREX1, PRF1, PRKCB, PRKCH, PRKCQ, PSAP, PSTPIP1, PTAFR, PTPN22, PTPN6, PTPN7, PTPRC, PTPRE, PYHIN1, RAB33A, RAB37, RAB39B, RAB8B, RAC2, RASGRP1, RASGRP3, RASSF2, RASSF4, RASSF5, RBP5, RCSD1, RELB, RENBP, RESF1, RFTN1, RGL4, RGS10, RGS19, RHOG, RHOH, RILPL2, RIPOR2, RNASE2, RNASE6, RNF144B, RNF166, RUBCNL, RUNX2, RUNX3, S1PR4, SAMD3, SAMD9L, SAMHD1, SAMSN1, SARDH, SASH3, SCML4, SEC14L1, SEL1L, SEMA4A, SEMA4D, SEPTIN1, SERPINB9, SFMBT2, SGK1, SH2D1A, SH3TC1, SHISAL2A, SIDT1, SIGLEC1, SIGLEC10, SIGLEC7, SIGLEC8, SIGLEC9, SIPA1, SIRPG, SIT1, SLA, SLA2, SLAMF1, SLAMF6, SLAMF7, SLC15A3, SLC2A5, SLC37A2, SLC7A7, SLCO2B1, SLFN11, SLFN12, SLFN5, SMAP2, SNX10, SNX20, SOAT1, SP110, SPIB, SPOCK2, SRGAP3, SRGN, SSH2, ST3GAL5, ST6GAL1, ST8SIA4, STAP1, STAT2, STAT4, STAT5A, STK10, STK17B, STK4, STX11, SUSD3, SYNRG, SYTL3, TANK, TASL, TBX21, TBXAS1, TCL1A, TCN2, TDO2, TENT5C, TFEC, THEMIS, THEMIS2, TIAM1, TIFAB, TIGIT, TIMD4, TLR1, TLR10, TLR7, TLR8, TMC8, TMEM131L, TMEM154, TMEM156, TMEM268, TMEM52B, TNF, TNFAIP3, TNFAIP8, TNFRSF13B, TNFRSF13C, TNFRSF18, TNFRSF1B, TNFRSF8, TNFRSF9, TNFSF10, TNFSF13B, TNFSF14, TNIP3, TPP1, TPST2, TRAF1, TRAT1, TREM2, TRIM5, TRIM69, TRPV2, TSPAN32, TSPAN33, TXK, TYROBP, U2AF1L4, UBASH3A, UBASH3B, UBE2J1, UCP2, VAV1, VCAM1, VNN2, VPREB3, VSIG4, WAS, XAF1, XCL1, XCR1, ZAP70, ZBP1, ZBTB32, ZDHHC18, ZNF101, ZNF804A, ZNF831
Column: Table1.XLSX-Table_S3-Unnamed_1
Caption: Click here for additional data file

Paper: PMC8784737 (part 1 of 2)
